Paper: PMC9723111
Gene lists read by software from the paper's tables and supplementary files (Rummagene). Names were converted to human gene symbols, whatever the organism studied; row order is not kept.

Column: 41598_2022_25582_MOESM1_ESM.xlsx-Differentially_Expressed_Genes-Supplementary_table_1
Caption: DEGs when FDR is controlled at 0.2. The whole DEG list is uploaded as **Supplement material**  Supplementary Tables
Genes (39): VIM, ENOX1, GAREM1, CCDC198, ANK3, GHSR, RIMS3, EDNRB, GAL3ST1, CREB5, PPP1R26, PLAAT2, SPATS2L, ADCY1, NRG2, ZDHHC14, SELL, G0S2, SASH1, FXYD2, LAMB1, CNIH3, ACP3, ATRNL1, SYBU, RGS13, NOTCH2, CNN3, CLEC4E, BAMBI, P3H2, FMR1, STAR, CEMIP2, CCL17, FARP1, STAG3, CXCR5, TIAM2
